Paper: PMC9357666
Gene lists read by software from the paper's tables and supplementary files (Rummagene). Names were converted to human gene symbols, whatever the organism studied; row order is not kept.

Column: CAS-113-2763-s003.xlsx-Sup_Table1-Table_S1_Genes_analyzed_in_targeted_DNA-seq
Caption: hybridization capture‐based DNA/RNA profiling assay to detect SNVs, indels, SVs, CNAs, and fusions (Tables **S1**)  Table S1  Click here for additional data file
Genes (328): ABL1, AKT1, AKT2, AKT3, ALK, ANKRD26, ARAF, ARID1A, ARID1B, ARID2, ARID5B, ASXL1, ASXL2, ASXL3, ATG2B, ATG5, ATM, ATP6AP1, ATP6V1B2, ATRX, ATXN1, B2M, BCL10, BCL11A, BCL2, BCL2L11, BCL6, BCOR, BCORL1, BIRC2, BIRC3, BLM, BLNK, BMI1, BRAF, BRCA1, BRCA2, BRCC3, BTG1, BTG2, BTK, CALR, CARD11, CBL, CBLB, CCND1, CCND2, CCND3, CCR4, CCR7, CD274, CD28, CD40, CD58, CD70, CD79A, CD79B, CDK4, CDK6, CDKN1B, CDKN2A, CDKN2B, CDKN2C, CEBPA, CHEK2, CIC, CIITA, CKS1B, CRBN, CREBBP, CRLF2, CRYBG1, CSF2RB, CSF3R, CSNK1A1, CTCF, CTLA4, CTNNB1, CUX1, CXCR4, CYLD, DCAF7, DDX3X, DDX41, DHX15, DIS3, DKC1, DNMT3A, DTX1, DUSP2, EBF1, EED, EGFR, EIF4A2, ELANE, EP300, EPHA7, EPOR, ERBB2, ERCC6L2, ERG, ETNK1, ETV6, EZH2, FAF1, FANCA, FANCC, FANCE, FANCF, FANCG, FAS, FBXW7, FGFR1, FGFR2, FGFR3, FLT3, FOXO1, FOXO3, FYN, GATA1, GATA2, GATA3, GFI1, GNA11, GNA13, GNAI2, GNAQ, GNAS, GNB1, GPR183, GRB2, GSKIP, H1-4, HACE1, HAVCR2, HAX1, HLA-A, HLA-B, HLA-C, HLA-DQA1, HLA-DQA2, HLA-DQB1, HLA-DQB2, HLA-DRB1, HLA-DRB5, HNRNPA2B1, HRAS, ID3, IDH1, IDH2, IGH, IGK, IGL, IGLL5, IKBKB, IKZF1, IKZF2, IL3, IL7R, INO80, INPP5D, IRF2BP2, IRF4, IRF8, ITK, ITPKB, JAK1, JAK2, JAK3, JUNB, KANSL1, KAT6A, KDM6A, KIT, KLF2, KLHL14, KMT2A, KMT2C, KMT2D, KRAS, LAMB4, LCK, LTB, LUC7L2, LYN, MALT1, MAP2K1, MAP3K14, MAX, MDM2, MECOM, MEF2B, MEF2D, MET, MFHAS1, MGA, MPL, MSC, MSN, MTOR, MYBBP1A, MYC, MYD88, MYH11, NF1, NF2, NFKB2, NFKBIA, NFKBIE, NIPBL, NOTCH1, NOTCH2, NPM1, NR3C1, NRAS, NSD2, NT5C2, NTRK1, NTRK2, NTRK3, OSBPL10, P2RY8, PAX5, PDCD1, PDCD1LG2, PDGFRA, PDGFRB, PDS5B, PEG3, PHF6, PIGA, PIK3CA, PIK3CD, PIK3R1, PIM1, PLCG1, PLCG2, PML, POT1, PPM1D, PRDM1, PRKCB, PRKD2, PRPF8, PRPS1, PSMB5, PTEN, PTPN1, PTPN11, PTPRK, RAD21, RARA, RASA2, RB1, REL, RET, RHOA, RHOH, RIT1, ROBO1, ROBO2, ROS1, RPL10, RPL5, RRAGC, RRAS, RTEL1, RUNX1, SAMD9, SAMD9L, SBDS, SETBP1, SETD1B, SETD2, SF3B1, SGK1, SH2B3, SH2D1A, SMARCA4, SMC1A, SMC3, SOCS1, SP140, SPEN, SRP72, SRSF2, STAG2, STAT3, STAT5B, STAT6, SUSD2, SUZ12, TBL1XR1, TCF3, TENT5C, TERT, TET2, TFRC, TINF2, TNFAIP3, TNFRSF14, TNFRSF1B, TOX, TP53, TP53BP2, TP73, TRA, TRAF2, TRAF3, TRAF5, TRB, TRD, TRG, TSC1, TSC2, U2AF1, U2AF2, UBR5, USH2A, VAV1, VPREB1, WT1, WWOX, XPO1, ZBTB33, ZBTB7A, ZFP36L2, ZRSR2

Column: CAS-113-2763-s003.xlsx-Sup_Table2-Table_S2_Genes_analyzed_in_targeted_RNA-seq
Caption: hybridization capture‐based DNA/RNA profiling assay to detect SNVs, indels, SVs, CNAs, and fusions (Tables **S1**)  Table S1  Click here for additional data file
Genes (82): ABL1, ABL2, BCL10, BCL2, BCL3, BCL6, CBFB, CCND1, CCND2, CCND3, CD274, CDK6, CIITA, CRLF2, CSF1R, DGKH, DUSP22, DUX4, EPOR, FGFR1, FGFR2, FGFR3, FLT3, FOXP1, IGH, IGK, IGL, IGLL5, IKZF1, IKZF2, IL2RB, IL3, IRF4, JAK2, KIT, KMT2A, LCK, LMO1, LMO2, LYL1, LYN, MAF, MAFA, MAFB, MALT1, MAP3K14, MEF2D, MTCP1, MYC, NFKB2, NKX2-5, NR3C1, NSD2, NTRK1, NTRK2, NTRK3, PAX5, PDCD1LG2, PDGFRA, PDGFRB, PTK2B, RARA, RET, ROS1, RUNX1, STIL, SYK, TAL1, TBL1XR1, TCL1A, TCL1B, TLX1, TLX3, TP63, TP73, TRA, TRB, TRD, TRG, TSLP, TYK2, VAV1

Column: CAS-113-2763-s003.xlsx-Sup_Table3-Table_S3_Junctions_analyzed_in_targeted_RNA-seq
Caption: hybridization capture‐based DNA/RNA profiling assay to detect SNVs, indels, SVs, CNAs, and fusions (Tables **S1**)  Table S1  Click here for additional data file
Genes (99): AFF1, ATF7IP, ATIC, BCR, BIN2, BIRC3, CAPRIN1, CBFA2T3, CBFB, CCDC6, CCDC88C, CDK5RAP2, CEP43, CLTC, CNTRL, CPSF6, CREBBP, CTLA4, CUX1, DEK, DTD1, EBF1, EP300, EPS15, ERC1, ETV6, FGFR1OP2, FIP1L1, FUS, GIT2, GOLGA4, HIP1, IQGAP2, ITK, JAK2, KANK1, KAT6A, KIF5B, KMT2A, LRRFIP1, MLLT1, MLLT3, MNX1, MSN, MYB, MYH9, MYO18A, NDE1, NIN, NPM1, NUMA1, NUP214, NUP98, P2RY8, PAG1, PAX5, PCM1, PDE4DIP, PICALM, PML, PPFIBP1, PRKG2, RABEP1, RANBP2, RBM15, RCSD1, RNF213, RUNX1, SART3, SEC31A, SNX2, SPECC1, SPTBN1, SQSTM1, SSBP2, STAT5B, STIL, STMN1, STRN, STRN3, TBL1XR1, TCF3, TCF7, TERF2, TFG, TNIP1, TNKS2, TP53BP1, TPM3, TPM4, TPR, TRIM24, TRIP11, WDR48, ZBTB16, ZC3HAV1, ZEB2, ZMIZ1, ZMYM2

Column: CAS-113-2763-s003.xlsx-Sup_Table3-Unnamed_2
Caption: hybridization capture‐based DNA/RNA profiling assay to detect SNVs, indels, SVs, CNAs, and fusions (Tables **S1**)  Table S1  Click here for additional data file
Genes (49): ABL1, ABL2, AFDN, AFF1, ALK, CD28, CREBBP, CRLF2, CSF1R, ELL, EPS15, ERG, ETV6, FGFR1, GATA1, GLIS2, HLF, IL2RB, JAK2, KAT6A, KDM5A, KMT2A, MALT1, MECOM, MLF1, MLLT1, MLLT10, MLLT11, MLLT3, MRTFA, MYH11, NSD1, NTRK3, NUP214, PBX1, PCM1, PDGFRA, PDGFRB, RARA, RARB, RUNX1, RUNX1T1, SPI1, SYK, TAL1, TP63, TSLP, TYK2, ZNF384

Column: CAS-113-2763-s003.xlsx-Sup_Table6-Table_S6_Clinical_evidence_according_to_the_JSH_Genome_Guideline
Caption: hybridization capture‐based DNA/RNA profiling assay to detect SNVs, indels, SVs, CNAs, and fusions (Tables **S1**)  Table S1  Click here for additional data file
Genes (444): ABL1, ABL2, ACD, ACTG1, AFDN, AFF1, AKT1, ALK, ANKRD26, APC, ARAF, ARID1A, ARID1B, ARID2, ARID5B, ASXL1, ASXL2, ASXL3, ATG2B, ATG5, ATM, ATP6AP1, ATP6V1B2, ATRX, ATXN1, B2M, BCL10, BCL11A, BCL2, BCL2L11, BCL3, BCL6, BCOR, BCORL1, BCR, BIRC2, BIRC3, BLM, BLNK, BMI1, BRAF, BRCA1, BRCA2, BRCC3, BRIP1, BTG1, BTG2, BTK, CALR, CARD11, CBFA2T3, CBFB, CBL, CCND1, CCND2, CCND3, CCR4, CCR7, CD274, CD28, CD40, CD58, CD70, CD79A, CD79B, CDK4, CDK6, CDKN1B, CDKN2A, CDKN2B, CDKN2C, CEBPA, CHEK2, CIC, CIITA, CKS1B, CLTC, CRBN, CREBBP, CRLF2, CRYBG1, CSF1R, CSF2RB, CSF3R, CSNK1A1, CTC1, CTCF, CTLA4, CTNNB1, CUX1, CXCR4, CYLD, DCAF7, DDB1, DDX3X, DDX41, DEK, DHX15, DIS3, DKC1, DNAJC21, DNMT3A, DTX1, DUSP2, DUSP22, DUX4, EBF1, EED, EFL1, EGFR, EGR1, EIF4A2, ELANE, EP300, EPCAM, EPHA7, EPOR, ERCC4, ERCC6L2, ERG, ETNK1, ETV6, EZH2, FAF1, FANCA, FANCB, FANCC, FANCD2, FANCE, FANCF, FANCG, FANCI, FANCL, FANCM, FAS, FBXW7, FGFR1, FGFR3, FIP1L1, FLT3, FOXO1, FOXO3, FOXP1, FUBP1, FUS, FYN, G6PC3, GATA1, GATA2, GATA3, GFI1, GLIS2, GNA13, GNAI2, GNAS, GNB1, GPR183, GRB2, GSKIP, H1-4, HACE1, HAVCR2, HAX1, HLA-A, HLA-B, HLA-C, HLA-DQA1, HLA-DQA2, HLA-DQB1, HLA-DQB2, HLA-DRB1, HLA-DRB5, HLF, HNRNPA2B1, HUWE1, ID3, IDH1, IDH2, IGH, IGK, IGL, IKBKB, IKZF1, IKZF2, IKZF3, IL3, IL7R, INO80, INPP5D, IRF2BP2, IRF4, IRF8, ITK, ITPKB, JAK1, JAK2, JAK3, JUNB, KANSL1, KAT6A, KDM5C, KDM6A, KIT, KLF2, KLHL14, KLHL6, KMT2A, KMT2B, KMT2C, KMT2D, KRAS, LAMB4, LCK, LMO1, LMO2, LTB, LUC7L2, LYL1, MAD2L2, MAF, MAFA, MAFB, MALT1, MAML2, MAN2C1, MAP2K1, MAP3K14, MAX, MDM2, MECOM, MEF2B, MEF2D, MET, MFHAS1, MGA, MLF1, MLH1, MLLT1, MLLT10, MLLT11, MLLT3, MNX1, MPL, MRTFA, MSC, MSH2, MSH6, MSN, MTCP1, MTOR, MYB, MYBBP1A, MYC, MYD88, MYH11, NAF1, NCOR1, NDE1, NF1, NFKB2, NFKBIA, NFKBIE, NHP2, NIPBL, NOP10, NOTCH1, NOTCH2, NPM1, NR3C1, NRAS, NSD1, NSD2, NT5C2, NTRK2, NTRK3, NUP214, NUP98, OSBPL10, P2RY8, PALB2, PARN, PAX5, PBX1, PCM1, PDCD1, PDCD1LG2, PDGFRA, PDGFRB, PDS5B, PEG3, PHF6, PICALM, PIGA, PIK3CA, PIK3CD, PIK3R1, PIM1, PLCG1, PLCG2, PML, PMS2, POT1, PPM1D, PRDM1, PRDM16, PRKCB, PRKD2, PRPF8, PRPS1, PSMB5, PTEN, PTPN1, PTPN11, PTPRK, RAD21, RAD51, RAD51C, RARA, RARB, RASA2, RB1, RBM15, REL, RET, RFTN1, RFWD3, RHOA, RHOH, RIT1, ROBO1, ROBO2, ROS1, RPL10, RPL11, RPL15, RPL18, RPL23, RPL26, RPL27, RPL31, RPL35, RPL35A, RPL5, RPN1, RPS10, RPS15A, RPS17, RPS19, RPS24, RPS26, RPS27, RPS28, RPS29, RPS7, RRAGC, RRAS, RTEL1, RUNX1, RUNX1T1, SAMD9, SAMD9L, SAMHD1, SBDS, SEC31A, SETBP1, SETD1B, SETD2, SF3B1, SGK1, SH2B3, SH2D1A, SLX4, SMARCA4, SMC1A, SMC3, SOCS1, SP140, SPEN, SPI1, SQSTM1, SRP72, SRSF2, SSBP2, STAG2, STAT3, STAT5B, STAT6, STIL, STMN1, SUSD2, SUZ12, SYK, TAL1, TBL1XR1, TCF3, TCF7, TCL1A, TCL1B, TENT5C, TERT, TET2, TFRC, TGDS, TINF2, TLR8, TLX1, TLX3, TNFAIP3, TNFRSF14, TNFRSF1B, TOX, TP53, TP63, TP73, TRA, TRAF2, TRAF3, TRAF5, TRB, TRD, TRG, TYK2, U2AF1, U2AF2, UBE2T, UBR5, USB1, USH2A, VAV1, VHL, VPREB1, WRAP53, WT1, WWOX, XBP1, XPO1, XRCC2, ZBTB7A, ZEB2, ZFP36L1, ZFP36L2, ZNF292, ZNF384, ZRSR2

Column: CAS-113-2763-s003.xlsx-Sup_Table6-Unnamed_1
Caption: hybridization capture‐based DNA/RNA profiling assay to detect SNVs, indels, SVs, CNAs, and fusions (Tables **S1**)  Table S1  Click here for additional data file
Genes (51): AFF1, BCL2L11, BRCA1, BRCA2, BRIP1, CBFA2T3, CBL, CD274, CDKN2B, CDKN2C, CSF3R, ELANE, ERCC4, ETV6, FBXW7, IKZF1, INPP5D, KDM6A, KMT2A, KMT2C, LMO1, LMO2, MAD2L2, MAP2K1, MECOM, MLLT1, MLLT10, MLLT3, PALB2, PDCD1LG2, PIK3CA, PRDM1, RAD51, RAD51C, RFWD3, RHOH, RUNX1, SH2B3, SLX4, SPI1, TCF3, TLX1, TLX3, TNFAIP3, TNFRSF14, TNFRSF1B, U2AF1, U2AF2, UBE2T, XPO1, XRCC2

Column: CAS-113-2763-s003.xlsx-Sup_Table7-Unnamed_6
Caption: hybridization capture‐based DNA/RNA profiling assay to detect SNVs, indels, SVs, CNAs, and fusions (Tables **S1**)  Table S1  Click here for additional data file
Genes (68): ABL1, ANKRD26, ASXL1, ASXL2, ATM, ATRX, BCL6, BCOR, BCORL1, BLM, BRAF, BRCA1, BRCA2, CALR, CARD11, CBLB, CDKN2A, CEBPA, CHEK2, CREBBP, CSF3R, CTCF, CUX1, DNMT3A, EGFR, ELANE, EP300, ETNK1, ETV6, EZH2, FLT3, GATA2, GNAS, HRAS, IDH1, IDH2, IKZF1, IL7R, JAK1, JAK2, JAK3, KAT6A, KIT, KMT2A, KMT2C, KRAS, MPL, MYC, NF1, NOTCH1, NPM1, NRAS, NTRK3, PDGFRA, PML, PRPF8, RAD21, RUNX1, SETBP1, SF3B1, SH2B3, SMC3, SRP72, TERT, TET2, TP53, WT1, ZRSR2

Column: CAS-113-2763-s003.xlsx-Sup_Table8-Unnamed_11
Caption: hybridization capture‐based DNA/RNA profiling assay to detect SNVs, indels, SVs, CNAs, and fusions (Tables **S1**)  Table S1  Click here for additional data file
Genes (15): ABL1, ALK, BCR, DEK, ETV6, FIP1L1, FLT3, KMT2A, MYH11, PBX1, PML, RUNX1, SET, SLC34A2, TAL1

Column: CAS-113-2763-s003.xlsx-Sup_Table8-Unnamed_12
Caption: hybridization capture‐based DNA/RNA profiling assay to detect SNVs, indels, SVs, CNAs, and fusions (Tables **S1**)  Table S1  Click here for additional data file
Genes (19): ABL1, AFDN, AFF1, BCL2, CBFB, FLT3, KMT2A, MECOM, MLLT3, MYC, NPM1, NUP214, PDGFRA, RARA, ROS1, RUNX1, RUNX1T1, STIL, TCF3

Column: CAS-113-2763-s003.xlsx-Sup_Table10-Unnamed_7
Caption: hybridization capture‐based DNA/RNA profiling assay to detect SNVs, indels, SVs, CNAs, and fusions (Tables **S1**)  Table S1  Click here for additional data file
Genes (238): AKT1, ARID1A, ARID1B, ARID2, ARID5B, ASXL1, ASXL3, ATG2B, ATM, ATP6AP1, ATP6V1B2, ATRX, B2M, BCL10, BCL11A, BCL2, BCL2L11, BCL6, BCOR, BCORL1, BIRC2, BIRC3, BLM, BLNK, BRAF, BRCA1, BRCA2, BTG1, BTG2, CALR, CARD11, CBL, CCND1, CCND2, CCND3, CCR4, CCR7, CD40, CD58, CD70, CD79A, CD79B, CDKN2A, CDKN2C, CEBPA, CHEK2, CIC, CIITA, CRBN, CREBBP, CRYBG1, CSF3R, CTCF, CTLA4, CTNNB1, CUX1, CXCR4, CYLD, DDX3X, DDX41, DHX15, DNMT3A, DTX1, DUSP2, EBF1, EGFR, EIF4A2, EP300, EPHA7, EPOR, ERG, ETNK1, ETV6, EZH2, FAF1, FANCC, FANCF, FAS, FBXW7, FGFR1, FGFR2, FGFR3, FLT3, FOXO1, FOXO3, GATA2, GATA3, GNA13, GNAI2, GNAQ, GNB1, GSKIP, H1-4, HACE1, HLA-A, HLA-B, HLA-C, HLA-DQA1, HLA-DQA2, HLA-DRB1, HLA-DRB5, ID3, IDH1, IDH2, IKBKB, IKZF1, INO80, IRF2BP2, IRF4, IRF8, ITK, ITPKB, JAK1, JAK2, JAK3, JUNB, KANSL1, KAT6A, KDM6A, KIT, KLF2, KLHL14, KMT2A, KMT2C, KMT2D, KRAS, LAMB4, LTB, MDM2, MEF2B, MFHAS1, MGA, MPL, MSC, MSN, MTOR, MYC, MYD88, MYH11, NF1, NFKB2, NFKBIA, NFKBIE, NIPBL, NOTCH1, NOTCH2, NPM1, NR3C1, NRAS, NSD2, NT5C2, NTRK2, NTRK3, OSBPL10, P2RY8, PAX5, PDCD1LG2, PDGFRB, PDS5B, PEG3, PHF6, PIGA, PIK3CA, PIK3CD, PIM1, PLCG1, PLCG2, PML, POT1, PPM1D, PRDM1, PRKCB, PRKD2, PRPS1, PSMB5, PTEN, PTPN11, PTPRK, RAD21, RARA, RB1, RET, RHOA, RIT1, ROBO1, ROBO2, ROS1, RPL10, RRAGC, RTEL1, RUNX1, SAMD9L, SBDS, SETBP1, SETD1B, SETD2, SF3B1, SGK1, SH2B3, SMARCA4, SMC1A, SMC3, SOCS1, SP140, SPEN, SRSF2, STAG2, STAT3, STAT5B, STAT6, SUSD2, SUZ12, TBL1XR1, TCF3, TENT5C, TET2, TNFAIP3, TNFRSF14, TOX, TP53, TP53BP2, TP73, TRAF2, TRAF3, TRAF5, TSC2, U2AF1, U2AF2, UBR5, USH2A, VAV1, WT1, WWOX, XPO1, ZBTB33, ZBTB7A, ZFP36L2, ZRSR2

Column: CAS-113-2763-s003.xlsx-Sup_Table11-Unnamed_2
Caption: hybridization capture‐based DNA/RNA profiling assay to detect SNVs, indels, SVs, CNAs, and fusions (Tables **S1**)  Table S1  Click here for additional data file
Genes (43): ARID1B, ASXL1, B2M, BCORL1, BTG1, CCND3, CCR4, CD274, CD58, CIC, CREBBP, DTX1, DUSP22, ETV6, FLT3, FOXO1, GATA3, GNA13, KDM6A, KMT2A, KMT2C, KMT2D, MAP3K14, NFKB2, NFKBIE, NOTCH1, NPM1, PAX5, PIM1, PRDM1, PRKD2, REL, RUNX1, SOCS1, TET2, TNFAIP3, TNFRSF1B, TOX, TP53, WT1, XPO1, ZFP36L2, ZRSR2

Column: CAS-113-2763-s003.xlsx-Sup_Table11-Unnamed_12
Caption: hybridization capture‐based DNA/RNA profiling assay to detect SNVs, indels, SVs, CNAs, and fusions (Tables **S1**)  Table S1  Click here for additional data file
Genes (39): ARID1B, ASXL1, BCL6, BCORL1, BTG1, CCND1, CCND3, CCR4, CD58, CREBBP, DTX1, ETV6, FLT3, FOXO1, GATA3, GNA13, HNRNPC, KDM6A, KMT2A, KMT2C, KMT2D, MAP3K14, NFKBIE, NOTCH1, NPM1, PIM1, PLCH1, PRKD2, REL, SOCS1, TBL1XR1, TET2, TNFAIP3, TOX, TP53, WT1, XPO1, ZFP36L2, ZRSR2

Column: CAS-113-2763-s003.xlsx-Sup_Table11-Unnamed_13
Caption: hybridization capture‐based DNA/RNA profiling assay to detect SNVs, indels, SVs, CNAs, and fusions (Tables **S1**)  Table S1  Click here for additional data file
Genes (49): ARID1B, ASXL1, B2M, BCL2, BCL6, BCORL1, BTG1, CBFB, CCND3, CCR4, CD274, CD58, CIC, CREBBP, DTX1, ETV6, FLT3, FOXO1, GAS7, GATA3, GMNN, GNA13, JCHAIN, KDM6A, KMT2C, KMT2D, MAP3K14, MECOM, MLLT3, NECTIN2, NFKB2, NFKBIE, NOTCH1, PIM1, PRDM1, PRKD2, PUS10, REL, SOCS1, TET2, TNFAIP3, TNFRSF1B, TP53, TP63, WT1, WWOX, XPO1, ZFP36L2, ZRSR2

Column: CAS-113-2763-s003.xlsx-Sup_Table11-Unnamed_23
Caption: hybridization capture‐based DNA/RNA profiling assay to detect SNVs, indels, SVs, CNAs, and fusions (Tables **S1**)  Table S1  Click here for additional data file
Genes (21): ALK, ATF7IP, AUTS2, BCL6, BCR, BIRC3, CA10, ETV6, FUT8, KMT2A, MAML2, MLLT10, MYH11, PBX1, PML, RUNX1, SUPT3H, TBL1XR1, TRIM24, XPO1, ZNF384

Column: CAS-113-2763-s003.xlsx-Sup_Table11-Unnamed_24
Caption: hybridization capture‐based DNA/RNA profiling assay to detect SNVs, indels, SVs, CNAs, and fusions (Tables **S1**)  Table S1  Click here for additional data file
Genes (28): ABL1, BCL2, BCL6, CBFB, CD274, DUSP22, ELL, EP300, FGFR1, GAS7, KMT2A, LYN, MALT1, MLLT3, NECTIN2, NPM1, NSD2, PAX5, PDGFRB, PICALM, RARA, RHOH, ROS1, RUNX1, RUNX1T1, TCF3, TP63, TRAF1

Column: CAS-113-2763-s003.xlsx-Sup_Table13-Unnamed_7
Caption: hybridization capture‐based DNA/RNA profiling assay to detect SNVs, indels, SVs, CNAs, and fusions (Tables **S1**)  Table S1  Click here for additional data file
Genes (98): ARID1B, ARID2, ARID5B, ATM, ATP6V1B2, ATXN1, B2M, BCL11A, BCL2L11, BCL6, BIRC3, BLM, BLNK, BRCA1, BRCA2, BTG1, CBL, CBLB, CCND3, CD58, CD70, CDK6, CDKN2A, CHEK2, CRBN, CREBBP, CTCF, CUX1, CYLD, DDX41, DHX15, DNMT3A, DTX1, EBF1, EED, ELANE, EP300, EPHA7, ERCC6L2, ERG, ETV6, EZH2, FANCE, FBXW7, FGFR1, FOXO3, GATA2, GATA3, GPR183, IKBKB, IKZF1, IKZF2, INPP5D, IRF2BP2, KANSL1, KMT2C, KMT2D, MALT1, MAX, MEF2B, MGA, MSN, MYC, NFKBIA, NR3C1, PAX5, PDCD1, PDGFRB, POT1, PRDM1, PRPF8, PTEN, PTPN1, PTPRK, RB1, REL, RPL5, RUNX1, SETD2, SMARCA4, SMC3, SP140, SRP72, STAT5B, TENT5C, TERT, TINF2, TNFAIP3, TNFRSF14, TOX, TP53, TP73, TRAF2, TRAF3, TSC1, WT1, ZBTB7A, ZFP36L2

Column: CAS-113-2763-s003.xlsx-Sup_Table14-Unnamed_4
Caption: hybridization capture‐based DNA/RNA profiling assay to detect SNVs, indels, SVs, CNAs, and fusions (Tables **S1**)  Table S1  Click here for additional data file
Genes (295): ABL1, AKT1, ALK, ARID1A, ARID1B, ARID2, ARID5B, ASXL1, ASXL3, ATG2B, ATG5, ATM, ATP6AP1, ATP6V1B2, ATRX, ATXN1, B2M, BCL10, BCL11A, BCL2, BCL2L11, BCL3, BCL6, BCOR, BCORL1, BCR, BIRC2, BIRC3, BLM, BLNK, BRAF, BRCA1, BRCA2, BRCC3, BTG1, BTG2, CALR, CARD11, CBFB, CBL, CBLB, CCND1, CCND2, CCND3, CCR4, CCR7, CD274, CD40, CD58, CD70, CD79A, CD79B, CDK6, CDKN1B, CDKN2A, CDKN2B, CDKN2C, CEBPA, CHEK2, CIC, CIITA, CRBN, CREBBP, CRYBG1, CSF3R, CTCF, CTLA4, CTNNB1, CUX1, CXCR4, CYLD, DDX3X, DDX41, DHX15, DIS3, DKC1, DNMT3A, DTX1, DUSP2, DUSP22, EBF1, EED, EGFR, EIF4A2, ELANE, EP300, EPHA7, EPOR, ERCC6L2, ERG, ETNK1, ETV6, EZH2, FAF1, FANCC, FANCE, FANCF, FANCG, FAS, FBXW7, FGFR1, FGFR2, FGFR3, FLT3, FOXO1, FOXO3, GATA1, GATA2, GATA3, GNA13, GNAI2, GNAQ, GNB1, GPR183, GSKIP, H1-4, HACE1, HAVCR2, HLA-A, HLA-B, HLA-C, HLA-DQA1, HLA-DQA2, HLA-DQB1, HLA-DQB2, HLA-DRB1, HLA-DRB5, ID3, IDH1, IDH2, IKBKB, IKZF1, IKZF2, INO80, INPP5D, IRF2BP2, IRF4, IRF8, ITK, ITPKB, JAK1, JAK2, JAK3, JUNB, KANSL1, KAT6A, KDM6A, KIT, KLF2, KLHL14, KMT2A, KMT2C, KMT2D, KRAS, LAMB4, LTB, LUC7L2, LYN, MAF, MALT1, MAML2, MAP3K14, MAX, MDM2, MECOM, MEF2B, MFHAS1, MGA, MLLT10, MLLT3, MPL, MSC, MSN, MTOR, MYBBP1A, MYC, MYD88, MYH11, NECTIN2, NF1, NFKB2, NFKBIA, NFKBIE, NIPBL, NOTCH1, NOTCH2, NPM1, NR3C1, NRAS, NSD2, NT5C2, NTRK2, NTRK3, OSBPL10, P2RY8, PAX5, PBX1, PDCD1, PDCD1LG2, PDGFRB, PDS5B, PEG3, PHF6, PICALM, PIGA, PIK3CA, PIK3CD, PIM1, PLCG1, PLCG2, PML, POT1, PPM1D, PRDM1, PRKCB, PRKD2, PRPF8, PRPS1, PSMB5, PTEN, PTPN1, PTPN11, PTPRK, RAD21, RARA, RB1, REL, RET, RHOA, RIT1, ROBO1, ROBO2, ROS1, RPL10, RPL5, RRAGC, RTEL1, RUNX1, RUNX1T1, SAMD9L, SBDS, SETBP1, SETD1B, SETD2, SF3B1, SGK1, SH2B3, SH2D1A, SMARCA4, SMC1A, SMC3, SOCS1, SP140, SPEN, SRP72, SRSF2, STAG2, STAT3, STAT5B, STAT6, SUSD2, SUZ12, TBL1XR1, TCF3, TENT5C, TERT, TET2, TFRC, TINF2, TNFAIP3, TNFRSF14, TNFRSF1B, TOX, TP53, TP53BP2, TP63, TP73, TRAF2, TRAF3, TRAF5, TSC1, TSC2, U2AF1, U2AF2, UBR5, USH2A, VAV1, WT1, WWOX, XPO1, ZBTB33, ZBTB7A, ZFP36L2, ZNF384, ZRSR2

Column: CAS-113-2763-s003.xlsx-Sup_Table15-Table_S15_Comparison_of_frequency_of_genetic_alterations_in_AML
Caption: hybridization capture‐based DNA/RNA profiling assay to detect SNVs, indels, SVs, CNAs, and fusions (Tables **S1**)  Table S1  Click here for additional data file
Genes (15): ASXL1, BCOR, DNMT3A, FLT3, IDH2, KMT2A, NF1, NPM1, NRAS, PTPN11, RUNX1, SRSF2, TET2, TP53, WT1

Column: CAS-113-2763-s003.xlsx-Sup_Table16-Table_S16_Comparison_of_frequency_of_genetic_alterations_in_ALL_LBL
Caption: hybridization capture‐based DNA/RNA profiling assay to detect SNVs, indels, SVs, CNAs, and fusions (Tables **S1**)  Table S1  Click here for additional data file
Genes (15): ABL1, CDKN2A, CREBBP, ETV6, JAK2, JAK3, KMT2A, KRAS, NOTCH1, NRAS, PHF6, RB1, RUNX1, SETD2, TP53

Column: CAS-113-2763-s003.xlsx-Sup_Table17-Table_S17_Comparison_of_frequency_of_genetic_alterations_in_NHL
Caption: hybridization capture‐based DNA/RNA profiling assay to detect SNVs, indels, SVs, CNAs, and fusions (Tables **S1**)  Table S1  Click here for additional data file
Genes (15): ARID1A, B2M, BCL2, BCL6, CCND1, CDKN2A, CREBBP, EZH2, KMT2D, MYC, MYD88, TET2, TNFAIP3, TNFRSF14, TP53
